Gene lists read by software from the paper's tables and supplementary files (Rummagene). Names were converted to human gene symbols, whatever the organism studied; row order is not kept.

Genes (32): PLA2G1B, CES2, CYP19A1, CYP1B1, DPP4, SLC5A2, CBR1, CHRNA7, CA7, KLK2, PPARG, SERPINE1, BACE1, SHBG, AKR1C3, HSD17B1, MAOB, MMP13, ABCC1, PLA2G2A, RXRA, PTGS1, CES1, ADORA3, PLA2G5, MMP12, POLB, ABCG2, CA4, PLA2G10, ESR1, ESR2
Column: Supplementary_file_1.pdf-0-Gene_Symbol

Genes (32): NOX4, PIK3CB, ESRRA, VCP, SIRT2, DYRK1B, CA9, PGF, BCL2L1, IGF1R, CLK1, KIT, CTSB, AKR1B1, MMP2, MET, INSR, PTGER2, CYP2C9, NQO2, CYP3A4, KDR, ESRRB, IGFBP3, CA3, FGFR1, CA1, PIK3CA, BCHE, F3, SRC, DYRK1A
Column: Supplementary_file_1.pdf-1-Gene_Symbol

Genes (23): MMP3, SYK, CDK1, CCNE1, CDK3, CDK4, MMP9, HNF4A, CDK2, GRK2, AURKA, ERN1, SNCA, APP, CDK5, WEE1, ALOX12, VEGFA, EDNRA, LCK, BCL2, GSK3B, CCNB1
Column: Supplementary_file_1.pdf-2-Gene_Symbol

Paper: PMC13572258
